Paper: PMC6025298
Gene lists read by software from the paper's tables and supplementary files (Rummagene). Names were converted to human gene symbols, whatever the organism studied; row order is not kept.

Column: materials-11-00902.nxml--CNTs
Caption: six carboxyl-modified MWNTs (cMWCNTs). Detailed information about these CNTs was summarized as presented in **Table 1**  The carbon nanotube (CNT) fillers and the polydimethylsiloxane (PDMS) composites (PCs) in the current studyF1F2F3F4F5F6F7F8F9F10F11F12F13F14F15F18F17
Genes (11): ATP5PF, F10, F11, F12, F2, F3, F5, F7, F8, F9, MAMLD1
